Paper: PMC9168264
Source: Rummagene, which extracts columns of genes from supplementary tables. Genes are given as human symbols even where the study used another organism, and not in the table's order.

Column: DataSheet_1.docx-2-Protein_names
Caption: generate pEGFP-ORF8L-Myc and pEGFP-ORF8S-Myc plasmids. The primers used for plasmid construction are listed in **Supplementary Table 1**  Click here for additional data file
Genes (13): CLEC20A, ENO1, GLYATL1, HNRNPA2B1, HSP90B1, HSPA5, HSPA9, HSPD1, HSPG2, NAE1, PAX7, RBM8A, WDR55
